Gene lists read by software from the paper's tables and supplementary files (Rummagene). Names were converted to human gene symbols, whatever the organism studied; row order is not kept.

Genes (791): A1BG, A2M, ABI3BP, ABRAXAS2, ACE, ACOX1, ACTB, ACTG1, ACTG2, ACTN1, ACTR2, ACTR3B, ADA2, ADAMDEC1, ADAMTS13, ADAMTSL2, ADAMTSL4, ADGRF5, ADGRG6, ADGRL4, ADH1B, ADIPOQ, AFM, AGA, AGT, AHCY, AHSG, AHSP, ALAD, ALCAM, ALDH1A1, ALDH9A1, ALDOA, ALDOB, ALDOC, ALPL, AMBP, ANG, ANGPTL3, ANK3, ANKMY2, ANKRD34A, ANP32A, ANPEP, ANXA1, ANXA2, ANXA3, ANXA5, ANXA6, AOC3, APCS, APEH, APLF, APMAP, APOA2, APOA4, APOB, APOC1, APOC2, APOC3, APOC4, APOD, APOF, APOL1, APOL3, APOM, APP, APRT, ARHGDIA, ARHGDIB, ARPC1B, ARPC2, ART3, ARV1, ASGR2, ATF6B, ATG10, ATRN, AZGP1, B2M, B3GNT2, BANK1, BASP1, BBS1, BCHE, BIN2, BLMH, BLVRB, BOLA2, BPGM, BST1, BTD, C16orf46, C1QA, C1QB, C1QC, C1QTNF3, C1R, C1RL, C1S, C1orf56, C2, C2orf78, C3, C4A, C4B, C4BPA, C4BPB, C5, C6, C7, C8A, C8B, C8G, CA1, CA2, CACNA2D1, CADM1, CALD1, CALM3, CALML3, CALML5, CALR, CALU, CAMK1, CAMP, CAP1, CAPNS1, CAPZA1, CAPZA2, CAPZB, CASP14, CASP3, CASP8AP2, CAST, CAT, CAVIN2, CBLN4, CBR1, CCDC13, CCDC175, CCDC178, CCDC186, CCL14, CCT2, CD109, CD14, CD163, CD248, CD44, CD58, CD59, CD5L, CD9, CD93, CD99, CDH1, CDH13, CDH2, CDH5, CDHR5, CDK14, CETP, CFAP36, CFB, CFD, CFH, CFHR1, CFHR2, CFHR3, CFHR4, CFHR5, CFL1, CFP, CHGA, CHI3L1, CHL1, CILP2, CKM, CLIC1, CLSTN1, CLU, CNDP1, CNDP2, CNTN1, CNTN4, COG3, COG5, COL18A1, COL1A1, COL6A1, COL6A3, COLEC10, COLEC11, CORO1A, CORO1C, COTL1, COX19, CP, CPB2, CPN2, CPQ, CR2, CRISP3, CRP, CRTAC1, CSF1R, CSRP1, CST3, CST6, CSTA, CSTF2T, CTBS, CTSA, CTSC, CTSD, CTSF, CTSG, CTSS, CXorf38, CYCS, DAG1, DBH, DBI, DBNL, DCD, DDT, DEFA3, DKK3, DNAH8, DNAJC14, DNAJC4, DNM1L, DNTTIP2, DPEP2, DPP4, DSC1, DSG1, DSG2, DSP, DSTN, DUSP3, ECM1, EEF1G, EEF2, EFEMP1, EGFR, EIF5A, EMILIN2, ENG, ENO1, ENPEP, ENPP2, EP300, EPC1, ERAP1, ERAP2, ERC1, ERP44, ESD, EXT2, EXTL2, F10, F11, F12, F13A1, F13B, F5, F7, F9, FABP3, FABP4, FABP5, FAH, FAM184A, FANCC, FAP, FBLN5, FBN1, FCGBP, FCGR3B, FCN2, FCN3, FERMT3, FETUB, FGA, FGB, FGFBP2, FGFR1OP2, FGG, FGL1, FHL1, FKBP1A, FLNA, FLT4, FN1, FNIP1, FSTL1, FTH1, FTL, FUCA1, FUCA2, GANAB, GAPDH, GBP2, GCN1, GDI1, GDI2, GET4, GGH, GLIPR2, GLOD4, GLRX, GLUL, GMFB, GMFG, GNPTG, GOLGA6L1, GOLM1, GP1BA, GP5, GP6, GPD1, GPLD1, GPT, GPX1, GPX3, GRN, GSG1, GSR, GSS, GSTO1, GSTP1, GTF3C1, H1-5, H3C1, H6PD, HABP2, HAP1, HBA1, HBB, HBD, HBG1, HBG2, HEG1, HHEX, HLA-A, HLA-C, HMGB2, HNRNPA1, HNRNPA2B1, HNRNPF, HNRNPK, HNRNPM, HNRNPU, HOXD1, HP, HPR, HPX, HRG, HSP90AA1, HSP90AB1, HSP90B1, HSPA1B, HSPA4, HSPA5, HSPA6, HSPA8, HSPB1, HSPE1, HSPG2, HYOU1, ICAM1, ICAM2, ICOSLG, IDH1, IGF1, IGF2, IGF2R, IGFALS, IGFBP2, IGFBP3, IGFBP4, IGFBP5, IGFBP6, IGFBP7, IL1R2, IL1RAP, IL6ST, ILK, INHBC, IQGAP1, ISLR, ITGA2B, ITGA6, ITGB1, ITGB3, ITIH1, ITIH2, ITIH3, ITIH4, JCHAIN, JMJD1C, KDM5D, KHNYN, KIDINS220, KIT, KLHDC7A, KLKB1, KPRP, KRT1, LAMA2, LAMB1, LAMP1, LAMP2, LASP1, LBP, LCAT, LCE3D, LCN1, LCN2, LCP1, LDHA, LDHB, LECT2, LGALS1, LGALS3BP, LGALS7, LGALSL, LIMS1, LMAN2, LMOD3, LOC102723407, LPA, LRG1, LRP1, LRRC27, LSAMP, LTA4H, LTBP1, LTF, LUM, LYVE1, LYZ, MAEL, MAN1A1, MAN2A1, MANBA, MAPRE1, MAPRE2, MARCO, MASP1, MASP2, MAST4, MBL2, MCAM, MDH1, MEF2C, MEGF8, MET, MGP, MICA, MIF, MINPP1, MMP2, MMP9, MMRN1, MMRN2, MPO, MRC1, MROH1, MSLN, MSN, MST1, MTPN, MYH15, MYH9, MYL6, MYLK, MYO7B, MYOCD, N4BP1, NAGLU, NAP1L1, NBL1, NCAM1, NCAM2, NCCRP1, NDUFA8, NEB, NECTIN1, NEDD8, NEGR1, NEO1, NFKBIA, NHERF1, NID1, NME1, NME2, NOTCH1, NOTCH3, NPC2, NRAP, NRCAM, NRGN, NRP1, NRP2, NSFL1C, NUCLEOLIN, NUDT3, NUP188, OAF, OGN, OLFM1, OLFM4, OMD, OR6Q1, ORM1, ORM2, OSMR, OSTF1, P4HB, PA2G4, PAM, PAPLN, PAQR3, PARK7, PARVB, PCOLCE, PCSK9, PCYOX1, PDIA3, PDLIM1, PDXK, PEBP1, PEBP4, PECAM1, PEPD, PF4, PF4V1, PGAM1, PGD, PGK1, PGLYRP2, PGM1, PI16, PIGG, PIGR, PIK3R3, PKM, PLA2G7, PLCD3, PLEC, PLEK, PLEKHG3, PLIN1, PLTP, PLXDC2, PLXNB1, PLXNB2, PMFBP1, PNP, PON1, PON3, PPBP, PPIA, PPIB, PPIL6, PRAP1, PRDX1, PRDX2, PRDX5, PRDX6, PRG2, PRG4, PRKCE, PRKCSH, PROC, PROCR, PROS1, PROZ, PSAP, PSMA3, PSMA6, PSMA7, PSMB4, PSMB7, PSMD14, PSME2, PTCD3, PTGDS, PTGES3, PTMA, PTN, PTPA, PTPN6, PTPRE, PTPRF, PTPRG, PTPRJ, PTPRM, PTPRS, PTX3, PVR, PZP, QDPR, QSOX1, RAD21, RALY, RAN, RANBP1, RAP1B, RAP1GAP2, RARRES2, RASSF8, RBBP6, RBP4, RCN1, RELN, RIMBP3, RNASE1, RNASE2, RNASE4, RNF180, RNH1, ROBO4, RPAP1, RPL9, RPS12, RPS28, RPS5, RPS8, RPSA, RSL1D1, RSU1, RTN4RL2, S100A11, S100A12, S100A14, S100A16, S100A4, S100A6, S100A7, S100A8, S100A9, S100P, SAA1, SAA2, SAA4, SBNO2, SBSN, SCAPER, SDAD1, SELENBP1, SELENOP, SELL, SELP, SEMA4B, SEPTIN7, SERPINA1, SERPINA11, SERPINA3, SERPINA4, SERPINA5, SERPINA6, SERPINB1, SERPINB3, SF3B4, SFN, SFTPA1, SFTPB, SH3BGRL, SH3BGRL3, SLC12A5, SLC16A10, SLC25A39, SLC38A10, SLC3A2, SLC4A1, SLX4, SMPD4, SNCA, SNED1, SNX7, SOD1, SOD3, SPAG17, SPARC, SPARCL1, SPATA31F1, SPEF1, SPP2, SPRR2A, SPRR4, SPTAN1, SPTBN1, SRGN, SSC5D, STMN2, STMN4, STYX, SULT2B1, SURF6, SVEP1, SYNPO2, TAB2, TAGLN2, TALDO1, TBC1D10C, TBC1D7, TBCA, TENM4, TEX48, TF, TFPI, TFRC, TGFBI, TGM3, TGOLN2, THBS4, TIE1, TIMP1, TIMP2, TKT, TLN1, TM9SF4, TMSB10, TMSB4X, TNC, TNS4, TNXB, TOR3A, TPI1, TPM2, TPM3, TPM4, TPT1, TREML1, TRIP11, TRIR, TSGA10, TSLIG3A, TTC23, TTN, TTR, TUBA1B, TUBA4A, TUBB, TUSC2, TXN, TXNDC17, TXNL1, TYMP, UBA1, UBE2N, UBE2Q2, UBE2R2, UGP2, UMOD, UPRT, VASN, VASP, VCAM1, VCL, VCP, VIM, VIRMA, VNN1, VPS16, VPS29, VTN, VWF, WDCP, WDPCP, WDR1, WDR44, WFDC3, WNK1, XKR8, XPNPEP2, YBX1, YWHAB, YWHAE, YWHAG, YWHAH, YWHAQ, YWHAZ, ZNF133, ZNF160, ZNF550, ZYX
Column: 12014_2023_9413_MOESM1_ESM.xlsx-Quant-Gene_name
Caption: also involved in the PI3K-Akt signalling pathway, focal adhesion and ECM-receptor interaction (Supplementary Table **S1**)  Supplementary Table S1: The KEGG-based functional enrichment analysis

Paper: PMC10290381
